Gene lists read by software from the paper's tables and supplementary files (Rummagene). Names were converted to human gene symbols, whatever the organism studied; row order is not kept.

Genes (26): MEGF9 LTF VEGFB DDIT3 CDK2 BMP2 CNN2 STMN4 BMP1 GDF6 TPT1 BMP4 FGF11 TRPA1 MMP12 VEGFA BOK AIF1L CCDC127 FGF7 CEBPA NPTX2 JUND XBP1 MAPK8 CDK4
Column: 12864_2020_6515_MOESM5_ESM.docx-0-Target_gene
Caption: RT reagent Kit (TaKaRa Bio Inc., Japan). RT-qPCR was performed with a LightCycler system (iQ**5**)  Additional file 5. Sequences of primer pairs for RT- qPCR

Paper: PMC6993373
